Paper: PMC9033583
Gene lists read by software from the paper's tables and supplementary files (Rummagene). Names were converted to human gene symbols, whatever the organism studied; row order is not kept.

Column: 41388_2022_2264_MOESM2_ESM.docx-1-Gene; 41388_2022_2264_MOESM2_ESM.docx-2-Protein
Caption: Briefly, risk indices (RIs) calculated for all 40 proteins identified in the PME-O (Table **S3**)  Supplement Tables
Genes (40): A2M ABCB10 ACE ANGPTL6 APCS C1QB CD74 CLEC4G CXCL12 CYP3A7 CYP51A1 EFEMP1 EFEMP2 FBLN5 FGL2 GALE GALK1 GNMT GPX2 HSPA4L INHBE LGALS3BP LGALS4 LOXL1 LTBP1 LTBP4 MELTF MFAP4 NPNT OXCT1 PLCG2 PSMB8 PYCARD STAT1 TAP2 TAPBP TGFBI TSPAN33 TYMP VIL1

Column: 41388_2022_2264_MOESM2_ESM.docx-3-Gene
Caption: Briefly, risk indices (RIs) calculated for all 40 proteins identified in the PME-O (Table **S3**)  Supplement Tables
Genes (50): ACACB AKR1B1 ARPC1B ASPN BCAT2 C1QC C7 CASP1 CES3 CMPK2 COL3A1 DHRS2 FABP5 GAPDH GNPDA1 GPX3 GSTP1 GYS2 IGFBP7 ITGAV LGALS3BP LGALS9 MVP MYOF MZB1 NADSYN1 NIBAN2 NRP1 PDP1 PECAM1 PFKP PFN1 PRXL2A PSMB9 PTGIS PTMS RBP4 RNF213 S100A11 SLC25A20 SLC27A5 STK4 SUMF2 TAGLN2 TGFBI TINAGL1 TYMP VCAN VCP VWF

Column: 41388_2022_2264_MOESM2_ESM.docx-4-Protein
Caption: Briefly, risk indices (RIs) calculated for all 40 proteins identified in the PME-O (Table **S3**)  Supplement Tables
Genes (51): ACACB AKR1B1 ARPC1B ASPN BCAT2 C1QC C7 CASP1 CES3 CMPK2 COL3A1 DHRS2 FABP5 GAPDH GNPDA1 GPX3 GSTP1 GYS2 IGFBP7 ITGAV LGALS3BP LGALS9 MVP MYL12B MYOF MZB1 NADSYN1 NIBAN2 NRP1 PDP1 PECAM1 PFKP PFN1 PRXL2A PSMB9 PTGIS PTMS RBP4 RNF213 S100A11 SLC25A20 SLC27A5 STK4 SUMF2 TAGLN2 TGFBI TINAGL1 TYMP VCAN VCP VWF

Column: 41388_2022_2264_MOESM2_ESM.docx-6-Gene
Caption: Briefly, risk indices (RIs) calculated for all 40 proteins identified in the PME-O (Table **S3**)  Supplement Tables
Genes (37): A2M ACACB ACE AKR1B1 APCS ARPC1B BCAT2 C1QB C1QC CASP1 COL3A1 CXCL12 CYP51A1 GALE GALK1 GAPDH GNMT GNPDA1 GPX2 GPX3 GSTP1 IGFBP7 ITGAV LGALS9 NADSYN1 NRP1 OXCT1 PFN1 PSMB8 PSMB9 PTGIS S100A11 SLC25A20 TYMP VCAN VCP VWF
